Source: Rummagene, which extracts columns of genes from supplementary tables. Genes are given as human symbols even where the study used another organism, and not in the table's order.

Genes (2086): A2M, AAK1, AARS1, AARS2, ABCB4, ABCC1, ABCD1, ABCE1, ABCF1, ABHD10, ABHD11, ABHD12, ABHD14A-ACY1, ABHD14B, ABHD6, ABI1, ABR, ABRAXAS2, ACAA1, ACADM, ACADS, ACAP2, ACAT1, ACAT2, ACBD3, ACE, ACIN1, ACO1, ACO2, ACOT1, ACOT13, ACOT7, ACOT9, ACP5, ACSF2, ACSL4, ACSL5, ACSS1, ACTA2, ACTBL2, ACTG1, ACTN1, ACTR1A, ACTR2, ACTR3, ACTR3B, ACYP2, ADAD1, ADAM10, ADGRE2, ADISSP, ADK, ADPGK, ADPRS, ADRM1, ADSS2, AFTPH, AGA, AGK, AGPAT3, AGPS, AHCY, AHCYL1, AHNAK, AHNAK2, AHSA1, AIFM1, AIMP1, AIP, AK3, AKAP9, AKR1A1, AKR1B1, AKR7A2, AKT2, ALCAM, ALDH16A1, ALDH1A1, ALDH3A1, ALDH3B1, ALDH5A1, ALDH6A1, ALDH9A1, ALDOA, ALOX5, ALOX5AP, ALYREF, AMPD3, ANKFY1, ANKHD1, ANKRD11, ANP32B, ANP32E, ANXA1, ANXA2, ANXA3, ANXA4, ANXA5, AP1B1, AP1S1, AP1S2, AP2A1, AP2A2, AP2M1, AP2S1, AP3D1, AP5Z1, APBB1IP, APEH, APEX1, API5, APIP, APLP2, APMAP, APOBEC3A, APOBR, APOC1, APOE, APOL2, APOL3, APOO, APOOL, APRT, ARAP1, ARCN1, ARF4, ARF6, ARFGAP2, ARFGEF1, ARFGEF2, ARFIP1, ARGLU1, ARHGAP1, ARHGAP15, ARHGAP17, ARHGAP30, ARHGAP45, ARHGDIA, ARHGDIB, ARHGEF1, ARHGEF18, ARHGEF6, ARL1, ARL15, ARL3, ARL8A, ARPC1B, ARPC2, ARPC4-TTLL3, ARPC5, ARPC5L, ARPIN-AP3S2, ARSA, ARSB, ASAH1, ASAP1, ASL, ASPH, ASRGL1, ASXL1, ATG3, ATL3, ATMIN, ATOX1, ATP13A1, ATP1A1, ATP1B1, ATP1B3, ATP2A3, ATP2B1, ATP2B4, ATP4A, ATP5F1A, ATP5F1B, ATP5F1C, ATP5F1D, ATP5F1E, ATP5IF1, ATP5MC3, ATP5ME, ATP5MG, ATP5MJ, ATP5PD, ATP5PF, ATP5PO, ATP6AP2, ATP6V0A1, ATP6V0D1, ATP6V0D2, ATP6V1A, ATP6V1C1, ATP6V1D, ATP6V1E1, ATP6V1F, ATP6V1G1, ATP6V1H, ATXN3, B3GAT3, BAG3, BAG5, BAIAP2, BANF1, BASP1, BAX, BAZ1B, BCAM, BCAP31, BCAS3, BCAT1, BCKDK, BCL2L1, BCL2L13, BCLAF1, BDH1, BECN1, BICD2, BIN1, BKGD, BLMH, BLOC1S1, BLVRB, BMP2K, BORCS6, BPHL, BPNT1, BPNT2, BRCC3, BRK1, BSG, BSX, BTF3, BTF3L4, BTK, C18orf32, C19orf25, C1QA, C1QB, C1QC, C1orf50, C2orf69, C2orf80, C5AR1, CA2, CACYBP, CAD, CALCOCO1, CALHM6, CALM2, CALR, CALU, CAMK1, CAMK1D, CAMSAP1, CAPN11, CAPNS1, CAPRIN1, CAPZA2, CAPZB, CARD9, CARS2, CASP3, CASP4, CASP7, CAT, CBR1, CBX3, CC2D1B, CCDC178, CCDC22, CCDC25, CCDC43, CCDC47, CCDC50, CCDC6, CCDC81, CCDC88A, CCDC88B, CCDC93, CCL18, CCL3L1, CCT2, CCT5, CCT6A, CCT8, CD163, CD209, CD274, CD2AP, CD40, CD44, CD47, CD53, CD58, CD59, CD63, CD68, CD74, CD81, CD82, CD84, CD9, CDA, CDC123, CDC27, CDC37, CDC42, CDC42BPB, CDK11B, CDK5, CDK5RAP3, CDV3, CEACAM16, CEBPB, CEP170, CEP83, CERT1, CES1, CETN2, CFL1, CHCHD3, CHCHD4, CHD9, CHDH, CHERP, CHI3L1, CHIT1, CHMP1A, CHMP1B, CHMP2A, CHMP2B, CHMP3, CHMP4A, CHMP4B, CHMP5, CHORDC1, CIAO1, CIAO2A, CISD1, CISD2, CISD3, CKAP4, CKAP5, CLASP2, CLCN7, CLIC1, CLIC2, CLIC4, CLIP1, CLPB, CLPP, CLPX, CLTA, CLTB, CLTC, CLTCL1, CLYBL, CMPK1, CMTM6, CNDP2, CNN2, CNOT12, CNOT3, CNP, CNPY3, CNPY4, CNTNAP5, COA3, COA6, COG3, COG4, COL6A1, COLGALT1, COMMD10, COMMD6, COMMD8, COMMD9, COPA, COPB1, COPB2, COPE, COPG1, COPG2, COPS3, COPS4, COPS6, COPS7A, COPZ1, COPZ2, CORO1A, CORO1B, CORO7-PAM16, COX4I1, COX5A, COX6B1, COX6C, COX7A2, COX7B, COX7C, COXFA4, COXFA4L3, CPM, CPNE3, CPOX, CPPED1, CPQ, CPSF1, CPSF6, CPSF7, CRABP2, CREBBP, CRELD1, CRELD2, CRIP1, CRKL, CROCC, CRYL1, CRYZL1, CS, CSDE1, CSE1L, CSTA, CSTB, CTBP2, CTNNA2, CTNND1, CTSA, CTSB, CTSC, CTSD, CTSL, CTSS, CUL1, CUL3, CUL5, CUTA, CYB5A, CYB5B, CYB5R1, CYB5R3, CYB5R4, CYBA, CYBB, CYBC1, CYC1, CYCS, CYP1B1, CYP27A1, CYP2S1, CYRIA, CYRIB, DAP3, DARS1, DBI, DBNL, DCD, DCPH1, DCTN1, DCTN3, DCTN6, DDAH2, DDB1, DDI2, DDOST, DDRGK1, DDT, DDX1, DDX19B, DDX23, DDX39B, DDX3X, DDX5, DDX53, DDX6, DECR1, DENND4C, DENR, DFFA, DGAT1, DHRS4, DHRS7, DHRS7B, DHX15, DHX9, DIAPH2, DIS3L2, DKC1, DLAT, DLD, DLGAP4, DLST, DMXL1, DMXL2, DNAJA1, DNAJA2, DNAJA3, DNAJB1, DNAJB11, DNAJC1, DNAJC11, DNAJC13, DNAJC3, DNAJC5, DNAJC8, DNAJC9, DNASE2, DNM1L, DNM2, DOCK11, DOCK2, DOCK8, DOK3, DOP1B, DPM1, DPP3, DPP7, DPP9, DPYD, DPYSL2, DPYSL4, DRC7, DRG1, DRG2, DSC1, DTX3L, DTYMK, DUSP3, DYNC1H1, DYNC1I2, DYNC1LI1, DYNC1LI2, DYNLL1, DYNLL2, DYNLRB1, DYSF, ECH1, ECHDC1, ECI2, ECPAS, EDARADD, EDF1, EEA1, EEF1B2, EEF1D, EEF1G, EEF2, EFHD2, EHBP1L1, EHD1, EHD4, EIF1, EIF1AY, EIF2A, EIF2AK2, EIF2B1, EIF2B2, EIF2B4, EIF2S1, EIF2S2, EIF2S3, EIF3A, EIF3B, EIF3CL, EIF3D, EIF3F, EIF3G, EIF3H, EIF3J, EIF3K, EIF3L, EIF3M, EIF4A2, EIF4A3, EIF4E, EIF5, EIF5A, EIF5B, ELAVL1, ELMO1, ELMOD2, ELOC, EMC10, EMC7, EMC8, EMD, EMILIN2, EML4, ENDOD1, ENO1, ENO2, ENOPH1, ENPP4, ENSA, ENTPD1, EOGT, EPB41, EPB41L2, EPB41L3, EPDR1, EPG5, EPHX1, EPN1, EPRS1, EPS15, EPS15L1, ERAP1, ERC1, ERCC6, ERGIC1, ERH, ERLEC1, ERLIN1, ERLIN2, ERMP1, ERO1A, ERP29, ESD, ESYT1, ESYT2, ETF1, ETFB, ETHE1, EVL, EWSR1, EXOC1, EXOC3, EXOC4, EXOC5, EXOC7, EXOC8, FABP3, FABP4, FABP5, FAHD1, FAM107B, FAM114A2, FAM120A, FAM162A, FAM3C, FARP1, FARSA, FASN, FAU, FBL, FBP1, FBP2, FCER1G, FCGR1A, FCGR2C, FCHO2, FDPS, FDX1, FDXR, FECH, FERMT3, FGD4, FGR, FHIP2A, FHIT, FHOD1, FIS1, FKBP15, FKBP3, FKBP5, FKBP9, FLII, FLNA, FLNB, FLNC, FLOT1, FLOT2, FLVCR2, FMNL1, FMNL2, FNBP1, FNDC3A, FNTA, FOLR2, FRMD4A, FTH1, FTSJ3, FUCA1, FYB1, FYCO1, FYTTD1, G3BP2, GAA, GABARAPL2, GADD45GIP1, GAK, GALE, GALM, GAPDH, GAPDHS, GAPVD1, GAS7, GATAD2A, GATD1, GATM, GBP2, GBP4, GBP5, GBP7, GCC2, GCHFR, GCLC, GCLM, GCN1, GET3, GET4, GFM1, GFM2, GFPT1, GGA1, GGA2, GGCT, GHDC, GID8, GIGYF2, GIMAP1, GIMAP1-GIMAP5, GIMAP4, GIMAP7, GIT2, GK, GLG1, GLIPR2, GLO1, GLRX, GLRX3, GLTP, GLUD1, GM2A, GMFB, GMFG, GNA13, GNAI2, GNAI3, GNAQ, GNB2, GNB4, GNE, GNG5, GNPTAB, GOLGA1, GOLGA2, GOLGA3, GOLGA4, GOLGB1, GOLPH3, GORASP2, GOT1, GOT2, GPAT4, GPCPD1, GPD1L, GPR107, GPX1, GPX4, GRHPR, GRN, GRPEL1, GSDMD, GSDME, GSS, GSTK1, GSTM1, GSTP1, GSTZ1, GUK1, GYG1, H1-0, H1-10, H1-2, H1-3, H1-4, H1-5, H2AC20, H2AX, H2AZ1, H2BC15, H2BC26, H3-3A, H3-7, H4C8, H6PD, HACD2, HACD3, HACL2, HADHA, HADHB, HAGH, HAP1, HARS1, HCK, HCLS1, HDGFL2, HDHD2, HDHD5, HDLBP, HEBP1, HEXB, HIBADH, HINT2, HINT3, HIP1, HK2, HK3, HLA-A, HLA-B, HLA-C, HLA-DPB1, HLA-DQB1, HLA-DRB1, HMGA1, HMGB1, HMGB2, HMGCL, HMGN1, HMGN2, HMGN3, HMGN4, HMOX2, HNMT, HNRNPA0, HNRNPA1, HNRNPA2B1, HNRNPDL, HNRNPF, HNRNPH1, HNRNPH2, HNRNPH3, HNRNPK, HNRNPM, HNRNPU, HNRNPUL2, HOOK3, HP1BP3, HPCAL1, HPGD, HPS3, HPS6, HS1BP3, HSD11B1, HSD17B11, HSD17B12, HSDL2, HSP90AA1, HSP90AB1, HSP90B1, HSPA13, HSPA5, HSPA8, HSPB1, HSPD1, HSPE1-MOB4, HSPH1, HTATIP2, HTATSF1, HTT, HUWE1, HVCN1, HYPK, IARS2, ICAM1, IDH2, IDH3A, IDH3B, IDI1, IFI16, IFI30, IFI35, IFIT1, IFIT2, IFIT5, IGBP1, IGF2R, IKBIP, IKBKB, IKBKG, IL16, IL18, IL1RN, IL4I1, ILF2, ILK, ILKAP, IMMT, IMPDH2, INPP5D, INPP5K, INPPL1, IPO5, IPO7, IQGAP2, IQGAP3, IREB2, IRGQ, ISCU, ISOC2, ITGA6, ITGAM, ITGAV, ITGAX, ITGB1, ITGB5, ITIH3, ITPR1, ITPR2, ITSN2, IVNS1ABP, KARS1, KCMF1, KGD4, KHDRBS1, KHSRP, KIAA0930, KMO, KPNA1, KPNA3, KRT1, KRT12, KRT14, KRT2, KRT3, KRT6B, KRT71, KRT73, KRT79, KRT84, KRT9, KTN1, KYNU, L3HYPDH, LACTB, LACTB2, LAMP1, LAMP2, LAMTOR1, LAMTOR2, LAMTOR5, LAP3, LAPTM5, LARP1, LARP4, LARP4B, LASP1, LBR, LCMT1, LCP1, LCP2, LDHA, LDHD, LETM1, LGALS3, LGALS3BP, LGALS8, LGALS9B, LHFPL2, LILRB5, LIMD2, LIMS1, LITAF, LMAN1, LMNB1, LMNB2, LONP1, LPCAT1, LPCAT2, LPP, LPXN, LRP1, LRPPRC, LRRC25, LRRC47, LRRC59, LRRC8C, LRRFIP2, LRRK2, LSM2, LSM4, LSM7, LSP1, LUC7L2, LUZP1, LUZP2, LYN, LYPLAL1, LYRM7, LYZ, LZIC, MACF1, MACROH2A1, MACROH2A2, MAGED2, MAGT1, MAN2B1, MAOA, MAP2K1, MAP4, MAP7D1, MAP9, MAPK1, MAPK14, MAPK3, MAPK8, MAPK9, MAPRE1, MAPRE2, MARCKS, MAT2A, MATR3, MAVS, MBNL1, MBOAT7, MCCC2, MCEE, MCRIP1, MCU, MDH1, MDH2, ME2, MEIS3, MESD, METTL18, MFN1, MFSD1, MGLL, MGST2, MGST3, MIA2, MIA3, MICAL1, MICOS10, MIEN1, MIMS1, MIX23, MKI67, MKNK1, MLEC, MLKL, MMAA, MMP9, MOB1B, MOCS2, MOGS, MOSPD2, MPC2, MPDU1, MPP1, MPST, MRC1, MRE11, MREG, MRPL12, MRPL24, MRPL4, MRPL43, MRPL44, MRPL47, MRPL49, MRPL54, MRPL9, MRPS15, MRPS21, MRPS27, MRPS31, MRPS35, MRPS6, MRRF, MSN, MSR1, MSRA, MT-ATP8, MT-CO2, MT1G, MTA2, MTAP, MTCH2, MTDH, MTHFD1, MTHFD1L, MTHFD2, MTOR, MTPN, MTRES1, MTX1, MVD, MVP, MX1, MYCBP2, MYD88, MYDGF, MYH10, MYH14, MYH9, MYL12A, MYL4, MYL6, MYO18A, MYO1C, MYO1D, MYO1E, MYO1F, MYO5A, MYO6, MYO9B, MYOF, MYRFL, MZT2B, NAA10, NAA50, NAAA, NACA, NADK2, NAE1, NAGA, NAMPT, NANS, NAP1L1, NAPA, NAPG, NARS1, NASP, NAT1, NAXE, NBAS, NCBP1, NCEH1, NCF1, NCF2, NCF4, NCKAP1L, NCLN, NCS1, NCSTN, NDUFA2, NDUFA7, NDUFA8, NDUFAB1, NDUFAF2, NDUFAF4, NDUFB10, NDUFB4, NDUFB5, NDUFB6, NDUFB7, NDUFS3, NDUFS4, NDUFS6, NDUFS7, NDUFV1, NDUFV2, NEDD8-MDP1, NEMF, NENF, NES, NFE2L2, NFKB1, NFKB2, NFU1, NIBAN1, NIBAN2, NIPSNAP2, NIT1, NIT2, NME1, NME1-NME2, NMT1, NNT, NOMO1, NOP58, NPC2, NPEPL1, NPEPPS, NPL, NPLOC4, NPTN, NQO1, NQO2, NR3C1, NRAS, NRBP1, NSUN2, NT5DC1, NUB1, NUBP1, NUCB2, NUCKS1, NUCLEOLIN, NUDC, NUDT5, NUMB, NUP62, NUP88, NUP93, NUTF2, OAS2, OCIAD1, ODAD2, ODAD3, ODR4, OGA, OGDH, OGFR, OLA1, OPA3, OPLAH, OPTN, OSBPL11, OSBPL3, OSTC, OSTM1, OTUD4, OXA1L, OXCT1, OXR1, OXSR1, P2RX4, P3H1, P4HA1, PA2G4, PABPC4, PACS1, PACSIN2, PAFAH1B2, PAICS, PAIP2, PAK1, PAK2, PALLD, PANK2, PAPSS1, PARK7, PARP1, PARP14, PARP4, PARP9, PARS2, PARVA, PARVB, PARVG, PBDC1, PBXIP1, PC, PCBD1, PCBP1, PCBP3, PCCA, PCCB, PCMT1, PCNA, PCYOX1, PCYT1A, PCYT2, PDAP1, PDCD10, PDCD5, PDCD6IP, PDCL3, PDHA1, PDIA3, PDIA4, PDIA6, PDK3, PDLIM2, PDLIM5, PDLIM7, PDPK1, PDS5B, PDXDC1, PDXK, PEA15, PEBP1, PECAM1, PEDS1-UBE2V1, PEX14, PFDN1, PFDN2, PFDN4, PFDN5, PFDN6, PFKFB2, PFKL, PFKP, PFN1, PGAM1, PGAM5, PGD, PGK1, PGM2, PGM2L1, PGM3, PGP, PGRMC1, PGRMC2, PHB1, PHB2, PHC3, PHPT1, PI4K2A, PICALM, PIGBOS1, PIK3AP1, PIP4K2A, PIP5K1A, PIR, PITPNA, PITPNB, PITRM1, PKM, PKN1, PLAA, PLAUR, PLBD2, PLCB2, PLCB3, PLCG2, PLD1, PLD3, PLEC, PLEK, PLEKHO2, PLGRKT, PLIN2, PLIN3, PLP2, PLPBP, PLXNB2, PLXNC1, PLXND1, PML, PMPCA, PMPCB, PNKD, PNPLA6, POFUT1, POLDIP2, POLE4, POLR2D, POP1, POTEF, POTEI, POTEJ, PPA1, PPA2, PPCS, PPFIBP2, PPHLN1, PPIB, PPIF, PPIH, PPIL1, PPIP5K2, PPM1A, PPM1F, PPP1CA, PPP1CB, PPP1CC, PPP1R12C, PPP1R2, PPP1R21, PPP1R9B, PPP2CA, PPP2R2D, PPP2R5C, PPP2R5E, PPP3CB, PPP4R1, PPP6C, PPP6R3, PRAM1, PRDX1, PRDX2, PRDX3, PRDX4, PRDX5, PRDX6, PRICKLE4, PRKAA1, PRKAB2, PRKACA, PRKAR1A, PRKCD, PRKDC, PRP4K, PRPF19, PRPF6, PRPF8, PRPSAP2, PRRC1, PRXL2A, PSMA1, PSMA2, PSMA3, PSMA4, PSMA6, PSMA8, PSMB1, PSMB10, PSMB2, PSMB5, PSMB6, PSMC3, PSMC4, PSMC6, PSMD10, PSMD11, PSMD12, PSMD14, PSMD3, PSMD4, PSMD6, PSMD8, PSMD9, PSME2, PSME3, PSPC1, PSTPIP1, PSTPIP2, PTCD3, PTGES3, PTGR1, PTK2B, PTMA, PTPA, PTPN1, PTPN12, PTPN6, PTPN7, PTPRC, PTPRE, PTPRJ, PTRH2, PTRHD1, PTTG1IP, PUF60, PURB, PVALB, PYGL, PYHIN1, PYM1, QKI, QNG1, QPRT, RAB10, RAB11B, RAB11FIP1, RAB13, RAB14, RAB17, RAB18, RAB1A, RAB1B, RAB21, RAB22A, RAB27A, RAB2A, RAB35, RAB3D, RAB3GAP1, RAB3GAP2, RAB41, RAB5A, RAB5B, RAB5C, RAB6A, RAB6B, RAB7A, RAB8A, RAB8B, RAB9A, RABEP1, RABGAP1, RABGEF1, RABGGTA, RABGGTB, RABL6, RAC1, RAC2, RACK1, RAD23A, RAD23B, RAD50, RAET1L, RALA, RALB, RALY, RAN, RANBP1, RANBP2, RANBP3, RANGAP1, RAP1A, RAP1B, RAP2B, RARS1, RASAL3, RBBP4, RBM17, RBM25, RBM3, RBM47, RBMX, RCC2, RCN1, RCN2, RCSD1, RDH13, RDX, RECQL, REEP5, RELA, RENBP, RETSAT, REXO2, RGCC, RGPD8, RHEB, RHOA, RHOG, RHOT1, RHOT2, RMC1, RMDN1, RMDN3, RNASEL, RNF114, RNF13, RNF185, RNF213, RNPEP, ROCK1, ROGDI, RPA1, RPL10, RPL10A, RPL11, RPL12, RPL13, RPL14, RPL15, RPL17-C18orf32, RPL18, RPL21, RPL22, RPL23, RPL23A, RPL24, RPL26, RPL27, RPL27A, RPL28, RPL3, RPL30, RPL32, RPL34, RPL35, RPL35A, RPL36, RPL36A, RPL37, RPL37A, RPL38, RPL7, RPL7A, RPL8, RPL9, RPLP1, RPLP2, RPN1, RPRD1B, RPS11, RPS12, RPS13, RPS14, RPS15, RPS16, RPS18, RPS2, RPS20, RPS21, RPS23, RPS25, RPS26, RPS27, RPS27L, RPS28, RPS29, RPS3, RPS3A, RPS4X, RPS5, RPS6, RPS6KA1, RPS6KA3, RPS7, RPS8, RPS9, RPSA, RRAGD, RRAS, RRBP1, RRP9, RSL1D1, RSU1, RTCB, RTN1, RTN4, RTRAF, RTTN, RUFY1, RUFY3, RUVBL1, RUVBL2, RWDD1, S100A10, S100A11, S100A4, S100A5, S100A6, S100A8, S100B, SAE1, SAFB2, SAMD9L, SAMHD1, SAP18, SBDS, SCAMP1, SCAMP3, SCCPDH, SCO1, SCPEP1, SCRN1, SCYL1, SDCBP, SDF2, SDF4, SDHA, SDHB, SDS, SDSL, SEC14L6, SEC16A, SEC22B, SEC23B, SEC23IP, SEC24C, SEC31A, SEC61A1, SEC62, SEH1L, SEL1L, SELENOH, SERBP1, SERPINB1, SERPINB6, SERPINB9, SET, SETD3, SF3A1, SF3A2, SF3B1, SF3B2, SFXN1, SGPL1, SGPP1, SGSH, SGTB, SH3BGRL, SH3BGRL3, SH3BP1, SH3GL1, SH3GLB1, SH3KBP1, SH3PXD2B, SHFL, SHMT2, SHTN1, SIAE, SIDT2, SIGLEC1, SIPA1, SIRPA, SIRT2, SIX6, SKAP2, SKIC8, SKP1, SLC11A1, SLC12A9, SLC15A3, SLC16A3, SLC25A1, SLC25A11, SLC25A3, SLC25A5, SLC27A3, SLC27A4, SLC29A3, SLC2A5, SLC30A1, SLC35F6, SLC37A2, SLC39A11, SLC43A2, SLC75A1, SLC9A7, SLCO2B1, SLIRP, SLK, SLTM, SMARCA5, SMARCC2, SMARCE1, SMIM12, SMIM20, SMNDC1, SMS, SMU1, SNAP23, SNAP29, SNF8, SNRNP200, SNRNP70, SNRPA1, SNRPB, SNRPB2, SNRPD2, SNRPD3, SNRPE, SNTB1, SNTB2, SNX1, SNX12, SNX18, SNX3, SNX5, SNX6, SNX7, SOAT1, SOD1, SOD2, SORBS3, SORD, SP100, SPAG9, SPART, SPATS2L, SPCS2, SPCS3, SPECC1, SPEN, SPG21, SPN, SPNS1, SPR, SPTAN1, SPTBN1, SPTBN2, SPTBN4, SPTLC1, SPTLC2, SQSTM1, SRC, SRI, SRP14, SRP54, SRP68, SRP72, SRP9, SRPRA, SRPRB, SRRT, SRSF1, SRSF11, SRSF2, SRSF3, SRSF4, SSB, SSBP1, SSR1, SSR3, SSR4, SSRP1, ST13, STAM2, STARD5, STAT1, STAT2, STAU2, STBD1, STIM1, STK10, STOM, STOML2, STRAP, STRN, STT3A, STT3B, STUB1, STX11, STX12, STX3, STX4, STX5, STX7, STX8, STXBP2, STXBP3, SUCLG1, SUCLG2, SULT1C2, SUMF1, SUMO2, SUMO3, SUMO4, SUPT16H, SUPT20H, SWAP70, SYNE1, SYNGR2, SYNRG, TACC1, TACO1, TAGLN2, TALDO1, TAOK2, TAOK3, TAPBP, TAPBPL, TARS1, TATDN1, TBC1D15, TBC1D2, TBC1D23, TBC1D24, TBC1D2B, TBC1D5, TBC1D9B, TBCA, TBCC, TBXAS1, TCIRG1, TCP1, TDRKH, TENT5C, TEP1, TFAM, TFRC, TGM2, THEMIS2, THRAP3, THYN1, TIGAR, TIMCC, TIMM10, TIMM13, TIMM21, TIMM44, TIMM50, TIMM8B, TIMMDC1, TIMP2, TIPE2, TIPRL, TKFC, TKT, TLN2, TM9SF4, TMA7, TMCC3, TMCO1, TMED2, TMED4, TMED5, TMED7, TMED9, TMEM115, TMEM126A, TMEM165, TMEM176A, TMEM184C, TMEM192, TMEM205, TMEM214, TMEM33, TMEM43, TMF1, TMPO, TMSB10, TMSB4X, TMSB4Y, TMT1A, TMT1B, TMX1, TMX3, TMX4, TNFAIP2, TNPO1, TNS3, TOLLIP, TOM1L2, TOMM20, TOMM34, TOMM40, TOMM5, TOMM6, TOMM70, TOP1, TOR1A, TOR1AIP1, TOR1AIP2, TOR4A, TP53I3, TPD52L2, TPI1, TPM1, TPM3, TPM4, TPMT, TPP2, TPR, TPST2, TPT1, TRAP1, TRAPPC3, TRAPPC8, TRAPPC9, TRIM14, TRIM21, TRIM25, TRIM32, TRIM47, TRIM58, TRIOBP, TRIP11, TRMU, TRNT1, TRPV2, TRRAP, TSC22D1, TSFM, TSG101, TSLIG3A, TSN, TSPO, TST, TTC19, TTLL12, TTYH3, TUBA1B, TUBA4A, TUBB2A, TUBB4A, TUBB6, TUBB8, TWF1, TWF2, TWSG1, TXLNA, TXN, TXNDC12, TXNDC5, TXNDC9, TXNRD1, TXNRD2, TYROBP, U2AF1L4, U2AF2, U2SURP, UAP1L1, UBA1, UBA7, UBAP2L, UBE2I, UBE2J1, UBE2K, UBE2L3, UBE2L6, UBE2M, UBE2N, UBE2Q1, UBE2V2, UBE3A, UBE4B, UBL4A, UBQLN2, UBQLN4, UBR4, UBXN2B, UBXN4, UCHL1, UFC1, UFL1, UFM1, UGGT1, UGP2, UNC13D, UPF1, UPF3B, UPP1, UQCC2, UQCRB, UQCRC1, UQCRC2, UQCRH, UQCRQ, UROD, USO1, USP15, USP47, USP8, USP9Y, UTP14A, UTRN, VAC14, VAMP3, VAMP8, VAPA, VAPB, VARS1, VASP, VAT1, VBP1, VCL, VCP, VDAC2, VDAC3, VKORC1, VMA22, VPS13C, VPS16, VPS18, VPS26A, VPS29, VPS35, VPS35L, VPS36, VPS4A, VPS4B, VPS52, WARS1, WAS, WASF2, WASHC3, WASHC4, WBP11, WBP2, WDR18, WDR44, WDR7, WDR81, WDR91, WIPF1, WNK1, XPNPEP1, XPO1, XRCC5, XRCC6, XRN1, YBX1, YBX3, YIPF3, YKT6, YME1L1, YWHAB, YWHAG, YWHAH, YWHAQ, YWHAZ, ZBTB42, ZC3H11A, ZC3H15, ZC3H4, ZC3HAV1, ZFR, ZFYVE16, ZMPSTE24, ZMYM1, ZNF185, ZNF440, ZNF622, ZNF638, ZPR1, ZYX
Column: mmc2.xlsx-Proteins_perseus_MLS20220505_FD-Gene_name; mmc2.xlsx-upregulated-Gene_name; mmc2.xlsx-downregulated-Gene_name; mmc2.xlsx-nochange-Gene_name
Caption: Supplemental data 2

Paper: PMC9525912
